Source: Rummagene, which extracts columns of genes from supplementary tables. Genes are given as human symbols even where the study used another organism, and not in the table's order.

Genes (571): SREBF2, RASA2, MRPS18A, ELMO2, CREB1, ABCC1, ERMARD, PNPO, GINS3, KPNA1, LPIN1, WSB2, EDEM3, ALDH1B1, PABIR1, IDI1, PLPP1, RAD51, USP5, LRATD2, GLRX3, DUSP10, CPEB3, GALE, CDC25A, SPOUT1, CETN3, HIVEP1, MIX23, DIAPH1, TFB1M, RHBDD1, DIPK2A, YTHDF3, PUS7L, YWHAQ, GBF1, IQGAP3, NR2C1, WDFY2, MFF, ZNF789, HAUS6, F3, ARK2N, RPP40, C5orf34, MYO5C, CHAC2, CADPS2, TRIM33, MCUR1, DLG2, AP1B1, FIRRM, ELOVL6, ZNF829, CDCA8, KLF4, TSLIG3B, BCAP29, THOC5, DHODH, ORC1, SELENOT, NNT, MAPK6, ABHD3, PTPN1, RALBP1, ARFIP1, TREX1, MLH1, CLEC16A, PGGT1B, HNRNPAB, HLA-DQB2, SSR1, SEC61A1, CAMK1, TBC1D4, FAM3C, ASAP1, ARHGAP1, EXOSC3, ASRGL1, RIC8B, TRIM52, EFNA1, MPHOSPH9, DUSP4, KCTD3, CCDC15, FRYL, TAX1BP3, RPL29, SCFD2, CHAF1B, NIBAN1, FPGS, TGM2, CAPZB, RAD54B, MAP2K4, ERGIC2, ANKFY1, MAFB, CAMKK2, CTDSPL2, RIOK1, ZNF592, PITPNA, CSK, RCC1, IFT56, PPTC7, PUS7, ATP11B, YDJC, GBA2, FBXO28, RNF148, XKR6, PPIA, TONSL, ZNF280C, KYAT3, SQLE, KIAA0586, ZNF883, TIMM44, PCYOX1L, DNAJB9, JPT1, RRBP1, FUT4, CEP43, TMEM209, NIF3L1, CRY1, ETF1, KIFAP3, EIF2S1, POU6F1, MPHOSPH10, PRKCA, PINX1, ENDOD1, KLHL20, TPM1, NOP16, PEX3, MTIF2, LRRC40, NDC1, UBE2G1, CANX, SLC5A3, TMEM14A, ADPGK, GUCY1A1, HIF1AN, ZZEF1, CDYL2, GOLPH3, ZNF706, ZFP36L2, ODC1, ZNF652, FADS2, SEH1L, CSRP2, POT1, ACOT2, LRRC59, LYPLAL1, ZNF551, ZNF667, MCM4, TEX2, HES6, NOL8, DNM1L, KDELR2, LRRC8A, CRNKL1, ISOC2, DNAL1, DPM3, SLC3A2, SEL1L, COG3, CHD1L, STOML1, POLR1B, MAPRE1, PDS5B, MFN1, AHNAK, CERT1, PHF8, TSPYL2, EPN2, TOR1AIP1, MMAA, OFD1, MRPS28, FNBP1L, SPATA13, CNN2, PTP4A1, ARHGAP5, NTAQ1, ATP6V1C1, KCTD6, ZNRF2, CNTRL, TBK1, CRELD2, RALY, RTN4IP1, EIF3I, SRPRB, STK17B, AP1G1, GALK2, GBP3, CCDC77, PMVK, MAGT1, PALS1, MGAT2, FAM107B, DNM2, XPNPEP1, SCOC, FAM111B, MOSPD1, SLC35D4, PYM1, STRN3, DHX35, DEGS1, MCM3, ZNF268, ZNF257, SLC30A7, TM2D2, EDEM1, HMGCR, IFNAR1, SLC25A30, SCML1, HSD3B7, G3BP1, FYRD1, ZFYVE26, ANKRD37, USP28, FBXO38, ZNF432, OSGIN2, ZBTB24, PIGK, ATP6V0A2, ZNF678, CEP57L1, RFT1, MRPS35, RAB5IF, RNF14, CMAS, ATP6V0E1, OLA1, CCNQ, NFIB, MTM1, SARM1, DRG2, HSD17B7, MRPL4, RMC1, MAP3K7, DAGLB, DDX18, RC3H2, ENDOG, MKRN2, ATP6V0D1, ATE1, TMX4, MRPL42, SETD3, AGR2, PAQR5, MAP7D1, VLDLR, GTPBP3, SLC1A5, CHD7, SYBU, FBXW2, TIMM21, DIDO1, PRDM4, OTUD6B, BPNT2, PACS1, TMEM50B, SLC39A10, IL10RB, NUP58, ZWINT, DGKA, KCTD9, TSEN15, ARF4, SOD2, WDR41, MCPH1, MIGA1, TAF1A, USP33, G3BP2, SLC71A2, PREX2, RFESD, ZRANB2, PDIA5, SMAP1, MALT1, EXOSC2, ACIN1, ABCF3, HMGB3, ST6GALNAC1, RNGTT, VCL, RARB, GDI2, ATP6V1D, MRPS26, POLR3A, IFRD2, HSD17B10, NAMPT, ARF1, TENT5C, SAT1, ATR, INIP, GLIPR2, PPFIA3, TSPYL4, TAF4B, CUL5, OTUD7B, EDC3, WASHC3, HK1, HS3ST1, GPI, FBXO8, KIAA0232, CBR3, HOOK3, SPECC1L, DIMT1, PLEKHB2, PHACTR4, IFNGR1, RGS4, MEMO1, ZBTB10, METTL21A, POLR3E, ZNF778, JAG1, STAG1, PRDX6, ITGAV, RCBTB1, TASP1, HERPUD1, PHF6, PPAT, FKBP5, NSMAF, HERC3, HM13, AP3S2, TSC2, YIPF1, ILF3, GOLGA2, PPFIBP1, GNAI3, TMEM68, RXYLT1, ZNF529, NXN, CCDC90B, MCM2, RPSA2, OTULINL, SLC25A20, DDX55, ZNF527, HNRNPD, LCP1, NR4A1, PDE12, SCAP, ZDHHC9, SNX25, RPL5, KCMF1, USP18, RPN1, MAP2, CREB3L2, SMAGP, SDHAF3, THRAP3, NFIC, EYA3, SNTB2, CRISPLD2, CDC23, IQCB1, SPCS3, PNPT1, PDSS1, PCMTD2, TTC33, RBBP8, PTPRZ1, WDR76, CCDC138, PRMT2, PIAS1, CLPTM1L, YTHDC2, DTNA, CSTF2T, NELFCD, FUNDC1, RBM25, INTS10, C9orf72, APPBP2, MAT2A, THYN1, PSPH, AKIRIN1, APIP, GCNT1, COPS3, RNF181, KLHL8, PTCH1, LIN7B, PPP4R3A, TBC1D15, HERC5, THAP5, ARFGAP3, BABAM2, TMC6, GTF2A1, PPIF, DNAJC1, MRFAP1, WDR55, RPA3, FASTKD2, KMT5A, NUP98, NRDC, TMEM181, TMEM243, LDLR, GPD2, TNFSF4, THUMPD1, FARSB, TBC1D16, DAGLA, RPIA, MICAL2, TERF2IP, TMEM161A, FTSJ3, ERN1, SLAIN2, PRKAR2A, COQ10B, CDC45, SLC39A3, EPS15, NOLC1, SNAPC2, TNPO1, CSNK1A1, PGM2, UTP4, EPS15L1, GEMIN6, TRAM1, ZC3H14, UBE2H, CYBC1, SHMT2, MRPS25, CRADD, SLC1A3, GCNT2, RNF135, GALM, FAM91A1, ZBTB1, PIH1D1, CASP6, RFC3, MTNAP1, ZNF501, GADD45G, VAPA, ARIH1, EEF2K, ELL2, PCGF6, HERC4, UBE2N, PHB1, MSH6, SNU13, RRP15, TMEM39A, STIL, H4C4, PYCR2, CHEK1, SLC7A5, MECR, MBD2, MELK, RER1, FAR1, XPR1, MID1IP1, ABCD3, CHMP4A, TMED5, SELENOP, PEX10, YAE1, LRP12, PPP1CB, CHRNA5, LRRCC1, TWSG1, NEDD4L, ELF1, H2AC21, UCHL5, CTSO, PDK4, TMEM14C, LIMCH1, PKNOX1
Column: pone.0233899.s011.xlsx-Endo_vs_Epi-Unnamed_2

Genes (165): TCF21, CEP57L1, ROR1, GPM6B, SLC16A6, PRKCH, EXTL2, SNAI2, LPIN1, TMPRSS2, LDLRAD3, LPL, MYBPC1, RAPGEF5, TONSL, DTNA, LAMC1, RSU1, ST8SIA6, AKAP12, RHOF, HGD, PLEKHG1, ZNF883, DLC1, RHBDF2, MAP2, PLA1A, TRAF5, GNLY, CXCR4, ALDH1L2, ACTA2, ISG20, TM4SF18, CSGALNACT2, GAB2, NR2F2, ST3GAL4, FADS2, PRKCA, KBTBD8, UBE2E2, ELAPOR2, STC2, NOSTRIN, SLCO2A1, CLIP2, ATP8B2, SEC24D, PTPN9, GNB4, PBX3, KIF20A, AVPR1A, VCL, VLDLR, KIFAP3, WDFY4, CAMK1, SV2A, THBS1, DBI, CCL8, HTRA1, ADAMTS8, SLC47A1, HEG1, ANGPT2, TNFAIP3, LCP1, LMNB1, TBC1D1, SPTB, LIN7A, AFF3, TNFSF4, IGF1, PHF19, MTMR2, OTULINL, IMPDH1, DGKG, H2AC21, IDH1, ZFP69B, ADAMTS1, SLC39A14, WIPI1, BCAT1, RAB3B, MYBL1, CRISPLD2, DOCK8, FADS1, ATF7IP2, CCDC141, RBBP8, SPOCK1, PTGER4, NXPE3, HOXA11, HAPLN3, TNS3, KCNMA1, ARSG, CREM, RGS2, STIL, NCAPG, AGR2, MICAL1, PICALM, EML1, AZGP1, ELOVL6, PMEPA1, CSMD1, DCN, STK17B, HLX, CALU, TGFBR3, SETBP1, RGS4, SLC29A1, RGS5, F8, HOPX, ITGA10, SLC7A5, GADD45B, ALDH1B1, ANXA5, ITGB1, PIK3AP1, GUCY1A1, RASSF1, ANK1, ZFP36L2, CD74, DNMT1, GNA12, H4C8, SLC2A3, GCNT1, TSKU, AGPAT5, CARD8, MCUB, ADRA2A, LGI2, CSK, COL12A1, GLIPR2, DLG2, FERMT2, ST6GALNAC1, SLFN11, CLEC11A, NID1, CA3, E2F1, FUT4, CTSL
Column: pone.0233899.s011.xlsx-Stroma_vs_Epi-stroma_vs_epi

Genes (178): SLC22A5, CROT, DNAH7, SLC39A7, MALT1, C9orf152, GOLM1, JPH1, ARHGAP5, NKX3-1, PLPP6, PNPO, TMEM41B, DIMT1, PAIP2B, SLC44A4, BAALC, ATP1A1, SLC35F2, IGF1R, ACACA, DHCR7, PLPP1, CREB3L4, MPZL2, STYK1, PYGB, SLC39A6, PALS1, DNAJC3, ELOVL7, PIGM, KDELR2, SHROOM3, ENDOD1, ABCA12, LPAR3, SPDEF, ABHD2, CHKA, HS3ST1, EZR, ARRDC1, FMO5, GSR, NT5DC1, ALDH3A2, PC, DHRS2, YIPF1, TTC12, HOMER2, DHCR24, NAALADL2, GPT2, ARL1, KRT8, CD47, TXNDC16, ABCC4, ABCD3, TM4SF1, LDLR, DSG2, DERL2, MBOAT2, TNFRSF10B, TMEM79, GPR37, MMP10, YOD1, TBC1D8, FXYD3, SRPRB, CENPN, F5, TRPM8, HSD17B4, TPD52, PDIA4, ASCC3, ATP7B, SERP1, VEGFA, LRIG1, TMTC2, TIMCC, LMO7, NUDT9, RAB3IP, EFNA1, FBXO28, MAOA, MYO5C, RALGPS2, CHD7, NFIB, TRAM1, GRHL1, CLDN12, NEBL, DCXR, SLC17A5, SLC2A1, SLC4A4, SQLE, SMAGP, GALE, GPD2, PIGH, ARFIP2, CADPS2, SEL1L, EHD4, KRT5, FASTKD2, FNBP1L, ACSL3, EBP, MYDGF, TACC2, SLC39A10, PAPSS1, ASRGL1, NAAA, C9orf72, EFNA5, LRRC8B, CRISPLD1, FZD5, HEBP2, EXOC6, HMGCS1, SLC45A3, KRT19, TSC22D1, WWC1, OSBPL2, CANT1, TMEM87B, MRPS18A, CLGN, FHL2, ERG28, MCCC2, SORD, CRYM, SOX9, PTPRG, GLB1L2, IQGAP2, STEAP3, CDCP1, GMPPB, CMAS, CYP2U1, TMEM68, BMPR1B, CLDN8, TNFRSF10A, LRATD2, IFNGR1, MMAB, NANS, CAB39L, FAM3C, GLYATL2, MARVELD2, LIMCH1, PLEKHA6, SH3BP4, TGM2, SEC61A1, NDFIP2, IQCB1, CAMKK2, SLC15A2, MLPH
Column: pone.0233899.s011.xlsx-Stroma_vs_Epi-Unnamed_1

Genes (791): CUL5, FEN1, NEDD4L, CDK6, SLC1A5, TMCC3, GALM, KLK2, GEMIN6, MPZL1, ZRANB2, SDK1, TBK1, PDK3, APLN, ZNF529, HOOK3, LRRCC1, INPP4B, KIAA0586, BORA, DDX18, CSRP2, TBC1D16, LYPLAL1, NT5DC3, LONRF1, RPL29, PEA15, STK39, RPSA2, PUS7, AKAP1, IFT57, ADAM32, SETD3, FZD1, SLC23A2, ELOC, CKB, FUNDC1, PEX10, ZBTB1, ATP6V0A2, FAM111B, VAPA, PPARGC1B, PRIM2, RAB11FIP5, PPP4R3A, NOL8, PCGF6, ARK2N, ANKH, CDC42BPA, RAB27A, TSEN15, INTS10, ZWINT, MCPH1, OTUD1, ZNF268, PLEK2, HES6, DNAL1, ZBTB24, BOP1, TM2D2, POLR3A, CNTRL, PIH1D1, PPP1CB, NHERF1, FIRRM, RASA2, PPIA, DGKZ, RAD51, EDC3, PABIR1, TBC1D4, H2BC15, TOR1AIP1, MELK, ELOVL5, SPECC1L, AP3S2, TOM1L2, HMGCR, HNRNPAB, ZBTB16, MEMO1, UTP23, ATP6V1D, PREX2, PRDX6, CHRNA2, TMEM14C, ADGRL1, EAF2, MAP3K6, SH3RF2, HNRNPD, KCTD6, GOLGA2, PRDM4, CDC25A, RDH10, FRYL, B2M, CHEK1, PHB1, NELFCD, NFIC, SLC71A2, USP43, FGD4, ZMIZ1, PFKFB2, PARM1, AMACR, RFT1, XKR6, ALG6, HLA-DQB2, ZFYVE26, NNT, CNN3, SLC25A20, TARP, FRK, TMEM70, NOP16, ZNF667, MGAT2, SPOUT1, SKA1, CASP6, USP33, ATP5PD, ABCC1, DERL3, LANCL2, GLYATL1, TRIP13, PDS5B, ACADL, COPS3, PDIA5, SLC35D4, MRPS26, VDR, DNAJB9, SMS, BCAP29, PMVK, SLC36A1, MTM1, ANKFY1, USP5, TMEM39A, ATR, RFC3, FAM91A1, RHOBTB3, MECR, NOLC1, GINS2, ARID5B, ZNF527, DSN1, SLC26A3, TNPO1, ALG14, BBX, SSR1, TMED5, CRADD, NR2C1, MPHOSPH10, RFESD, FAM107B, RPL5, LRRC40, RPIA, COQ10B, SNTB2, WSB2, SNAPC2, VNN2, DHODH, LSS, CEP43, SEC14L2, HPGD, FBXL8, MTHFS, WDR55, ITGAV, KCTD3, NIBAN1, NDRG1, RASSF3, AP1G1, ADPGK, HERPUD1, MRPL4, TRIM33, WDFY2, RRBP1, POLR3E, ZNF165, ELK4, PDSS1, H4C4, KLHL20, PWWP3B, ARL4A, POT1, GBP3, CPEB3, PDE12, PDE9A, ORM2, BMPR1A, DNM1L, ZFP36L1, FBXO8, FHDC1, UCHL5, HSPA2, PSMD8, FPGS, EPS15, SLC20A1, CCNYL1, CHAF1B, KCTD9, FUCA2, DUSP10, TAF4B, CHRNA5, ERGIC2, PPFIBP1, TMEM109, CRNKL1, ANKRD37, ABHD3, CTSO, BABAM2, SLC29A2, TAF1A, SNU13, JPT1, MTMR6, MAP7D1, GDI2, SAT1, ACOT2, TTC33, MAGT1, MCUR1, GTPBP3, PKNOX1, TIMM44, SLC35B4, ZNF385B, TEX2, KCNN2, LMAN1, SPCS2, DHX35, HAUS6, E2F5, YWHAQ, CCDC90B, C1orf21, COPS8, ARIH1, XPNPEP1, GBA2, LAMA1, FECH, RAB1A, PIGK, RAD54B, GINS3, CCDC77, WFS1, MCM2, PSPH, CHAC2, NRDC, EDEM1, EXOSC3, SEC22C, ZNF501, GHR, TIMM21, RBM25, CRLS1, G3BP1, HSD3B7, ZNF257, CSRNP1, FOXRED2, SHMT2, ERI1, RMC1, ADAT2, GREB1, RALY, ARHGAP1, CFLAR, MBD2, PGC, F3, DPYSL3, FARSB, HERC5, NUP98, MESP1, THUMPD1, TTLL12, CD44, RIOK1, CBR3, ETF1, CSNK1A1, PRKAR2B, DAGLA, REP15, ZNF706, OST4, UBXN2B, TRIM52, AP1B1, CDC45, RXYLT1, MRFAP1, SLC1A1, LRRC8A, EIF2S1, SASH1, TRIM36, MRPS28, YTHDF3, USP18, SSR3, RHOB, H3C12, AMIGO3, KPNA1, FDFT1, KCMF1, TMEM209, RRP15, ZDHHC9, DGKA, NTAQ1, SMAP1, CLEC16A, CREB3L2, NAMPT, RGMB, GBP1, UTP4, TFB1M, MIGA1, MRPL42, THOC5, HK2, THYN1, SCML1, ZNF778, ESYT2, ZNF280C, GNMT, LIN7B, MIX23, FBXO38, TMC6, GLRX2, RCBTB1, TBC1D15, LIFR, PHLDB2, STAG1, PTCH1, TSC2, PSMC2, SOCS2, HIVEP1, DEGS1, GALK2, NCAPD3, IDI1, SH3GLB1, EIF3I, OTUD7B, POP1, SMPD2, LRCH1, TXNRD1, MAP2K4, ATP11B, TMEM243, PDZRN3, RAB14, IFNAR1, SLC4A7, CEP70, SREBF2, ISOC2, HK1, FTSJ3, SLC44A5, STEAP4, CDC23, MAT2A, STOML1, DRG2, CDK2AP1, TUT7, SLC25A37, PITPNA, MRPS25, MAP3K7, MAPK6, PCYOX1L, WDR41, RBPMS, JAG1, HMGB3, SARM1, GBF1, MLH1, RNGTT, SUPT16H, MCM3, NNMT, UBE2J1, SCMH1, OFD1, SFR1, CNDP2, HERC4, PIAS1, ERRFI1, WWTR1, DDX55, SPATA13, GOLGA4, OLA1, MBNL1, WDR76, CCNQ, ABCF3, SEC24B, PAK1IP1, COG3, USP28, CHMP4A, ERN1, HSD17B10, ELMOD2, ARL5B, CBLL1, CNN2, TUBA3D, EPHX2, RHOU, SSX2IP, RNF135, MARS2, DNM2, FBXO31, SYBU, MTHFD1, POU6F1, SLF1, MAGOHB, ORC1, NAT1, RAB4A, THRAP3, CREB1, EEF2K, SDF2L1, MAK, HERC3, IFRD2, ASAP1, DPM3, CRELD2, UAP1, ZNRF2, PGGT1B, S100A11, PYM1, MAFB, PRKAR2A, SLC30A7, EPS15L1, TMEM161A, SLC5A3, MOCOS, SCOC, UBE2H, RAB5IF, GRPEL2, MID1IP1, AADAT, ZNF592, GFM1, PTPN21, ZC3H14, KLHL8, RTN4IP1, GADD45G, CTH, PNPT1, SLC2A9, MTIF2, NDC1, DIPK2A, PHF8, TASP1, RNF181, ZNF432, MERTK, FASN, SCFD2, TSLIG3B, FKBP5, BBS4, SEC24A, MRPS35, XPR1, PPFIA3, DNAJC1, SOD2, CCDC138, ATAD2, MRPL17, PGM2, RPN1, EXOSC2, AR, EYA3, DCAKD, RCC1, PDK4, NIF3L1, PAQR5, CNTNAP2, GNAI3, YDJC, FBXW2, CAP2, ALDH1A3, AKIRIN1, ZNF613, INIP, MRPS23, PACS1, PTPN1, PTPRM, SLC41A1, ENDOG, KCNQ5, UBE2G1, TUB, ZNF829, HM13, IL10RB, ATP6V0E1, C5orf34, SEH1L, ARFIP1, SPCS3, ARF4, PPAT, STRN3, NFKBIA, C10orf143, YTHDC2, KLK3, FYRD1, POLR1B, UTP15, DYNLL2, TMEFF2, SNX25, PTP4A1, DIAPH1, PGM3, KYAT3, VIPR1, TMX4, MICAL2, PPIF, EPN2, UBE2N, HELLS, CSTF2T, GCNT2, MPHOSPH9, MRPL33, PCMTD2, INSIG1, PYCR2, SLC25A30, TSPYL4, PHF6, GLRX3, TSPYL2, TAX1BP3, MMAA, OSGIN2, CYBC1, CDIN1, TOE1, MTMR1, VPS26B, KMT5A, SELENOP, PHACTR4, LRRFIP2, CYB5A, CANX, COG5, TIPARP, THAP5, ZBTB10, CDCA8, SLC25A25, TMEM14A, KLK4, EPB41L4A, DOCK7, TWSG1, PPM1A, CRY1, YAE1, RPA3, TRAFD1, IQGAP3, LAMP3, ATAD2B, RHBDD1, SLAIN2, LRP12, ZNF789, ASNS, PTK2B, ATP6V0D1, GTF2A1, SLC39A3, EDEM3, ACIN1, PPFIBP2, NXN, IFT56, KLF15, ZNF350, TRIM47, MCEE, PLEKHB2, SLC68A1, ILF3, RALBP1, PER1, GMPPA, CHD1L, G3BP2, TPM1, CLPTM1L, PEX3, ELF1, ZZEF1, ATP6V1C1, FAR1, METTL21A, ACAD8, CDC14B, ELL2, TREX1, RC3H2, HEXB, SND1, APPBP2, DIDO1, PPM1K, SDHAF3, B3GALNT2, DAGLB, RNF14, TYMS, PTPRZ1, FAM135A, PUS7L, MSH6, PHACTR2, MFN1, OTUD6B, ACOX1, NPR3, ZNF678, PASK, SLC1A3, ZNF551, SELENOT, ABAT, HIF1AN, STARD3NL, KLF4, CYRIA, GPI, MAF, TERF2IP, ODC1, AHNAK, NUDT16L1, UGT8, ERMARD, AMMECR1, TMEM50B, LRRC59, APIP, CERT1, ARFGAP3, DNAJC10, DUSP4, PRMT2, ALG10, CDYL2, SERTAD3, RARS2, SLC3A2, HSD17B7, KIAA0232, GJA1, RER1, MKRN2, MFF, RIC8B, CCDC15, BPNT2, TMEM181, NR4A1, POLA1, NETO2, ADARB1, UQCC2, SPRED1, CRIM1, ATE1, L3MBTL3, ELMO2, MTNAP1, TENT5C, PINX1, TMEM268, GOLPH3, ZNF589, RPP40, ZNF485, PPTC7, NSMAF, MCM4, HDGFL3, TBC1D32, NUP58, MAPRE1, WASHC3, CETN3, SCAP, RNF148, CTDSPL2, ADM2, ZC3HAV1, RARB, ATP5MC1, ZNF652, SLC25A33, ARF1, PNP, CA13, MOSPD1, CAPZB
Column: pone.0233899.s011.xlsx-Stroma_vs_Epi-Unnamed_2

Genes (136): TNFRSF10A, ITGA10, LAMC1, SLC4A7, CSRNP1, CARD8, STARD3NL, TRIM47, SLC35F2, PHACTR2, ITGB1, HDGFL3, ARSG, CDK2AP1, ATP6V1C1, SLCO2A1, SMAGP, HEG1, LRCH1, SLC29A1, HLX, HEXB, NETO2, TSC22D1, FBXO31, GFM1, SLC2A3, EPB41L4A, SLC16A6, RAB11FIP5, IFNGR1, RPIA, ADAMTS1, SLC41A1, MRPL17, LIFR, APLN, CADPS2, KLF4, CBR3, MPZL2, PPFIBP1, HTRA1, ISG20, GTF2A1, ERG28, PLEKHG1, SLC39A14, GNB4, GJA1, WFS1, NFKBIA, SELENOP, CHD7, EFNA1, FAM91A1, TNFRSF10B, TXNRD1, DPYSL3, REP15, SASH1, TM4SF18, PHLDB2, EML1, SAT1, NXPE3, HS3ST1, CCNYL1, SELENOT, TMEM70, FERMT2, HMGCS1, PNP, HSPA2, PAPSS1, B2M, UBE2J1, TGFBR3, CRIM1, INSIG1, LDLR, LRATD2, LONRF1, CYB5A, RRBP1, ANGPT2, ODC1, AP1B1, NOSTRIN, MYO5C, RASSF3, PRKAR2B, EXOC6, CSMD1, MAP3K6, TMEM181, C9orf72, F8, NFIB, RNF148, HAPLN3, TRAM1, BCAT1, RAPGEF5, LRRC40, BCAP29, SPCS3, BOP1, ADAM32, TMCC3, TM4SF1, SLC25A25, STC2, PEA15, JAG1, KCNN2, TM2D2, PGM2, TGM2, SYBU, TMEM109, ATF7IP2, YIPF1, NPR3, GALE, CNN3, WWTR1, RHBDF2, SOCS2, PRKCH, DLC1, DHCR7, COL12A1, ARL4A, SLC1A1, EHD4
Column: pone.0233899.s011.xlsx-Endo_vs_Stroma-endo_vs_stroma

Genes (215): RAB3IP, ADRA2A, ERN1, CAP2, ADGRL1, LSS, TYMS, PDZRN3, PGM3, ALDH1A3, PTPRG, STEAP4, ELOVL6, KLF15, CAMK1, IQGAP2, ABAT, RGS5, SEC14L2, AVPR1A, MOCOS, CLDN12, DTNA, FECH, LMO7, CRISPLD2, MAP2, MYBL1, PRIM2, GRPEL2, L3MBTL3, ACTA2, MESP1, CD44, TOE1, FRK, HERC3, POU6F1, TRPM8, SEC24D, VIPR1, GREB1, DCN, SV2A, ADAT2, MERTK, ST3GAL4, ACADL, VEGFA, FGD4, TONSL, ANKH, PC, PASK, LAMA1, PAK1IP1, KCNMA1, TSPYL2, SETBP1, SHROOM3, NR2F2, TSKU, CBLL1, INPP4B, FBXL8, BMPR1A, NT5DC1, TMEM79, PRKCA, PER1, ORM2, CDC14B, USP43, PARM1, TCF21, GPR37, GUCY1A1, GSR, TRIM36, MCCC2, DHCR24, GLIPR2, ADAMTS8, GALM, TUBA3D, CNTNAP2, HSD3B7, RGS4, F5, FZD1, PSMC2, HEBP2, STIL, AFF3, ANK1, SPDEF, SLC4A4, GPM6B, GNLY, VNN2, STK39, UBXN2B, KLK2, PLEKHA6, GLB1L2, DCXR, SDK1, TMEM268, TMEFF2, WIPI1, SLC39A6, C9orf152, MTHFS, EPHX2, SLC15A2, NKX3-1, PPFIBP2, POLA1, CA3, FASN, RBBP8, CAB39L, FAM135A, SLC29A2, CLGN, CLEC11A, CENPN, TACC2, GMPPB, NCAPD3, STYK1, ZNF385B, PTPN1, GNMT, TUB, PPARGC1B, SLC45A3, ZNF485, LIN7A, KLK4, WDFY2, ABHD2, ZNF883, FOXRED2, RDH10, PGC, LPL, ATAD2B, TNFSF4, MAT2A, RALGPS2, ALDH1L2, POP1, ZC3HAV1, SLC36A1, GPT2, ACAD8, EAF2, ZFP36L1, CEP70, LCP1, AADAT, HOMER2, TIMCC, IGF1, SLC44A4, PBX3, MARS2, WWC1, BMPR1B, TPM1, BAALC, ZNF613, NAAA, GLYATL1, DAGLA, ARID5B, PSMD8, PWWP3B, CHRNA2, TARP, MCEE, PTPN9, PTGER4, MAF, PIK3AP1, MTHFD1, PDE9A, NT5DC3, SORD, ZNF789, VLDLR, CKB, GHR, ZNF350, GLRX2, STK17B, FKBP5, RHOBTB3, DOCK7, SLC44A5, HOXA11, NAALADL2, ZNF165, NR4A1, GCNT1, MICAL2, TFB1M, CREB3L4, DLG2, SCMH1, UAP1, FADS2, MLPH, SUPT16H
Column: pone.0233899.s011.xlsx-Endo_vs_Stroma-Unnamed_1

Genes (783): DSN1, MTIF2, CEP57L1, SSR1, TRAFD1, AMIGO3, AKAP12, DUSP10, ZNF529, POLR3A, WDR55, TBK1, DSG2, HSD17B10, CEP43, RAD51, GBA2, MRPS18A, TMEM14C, HELLS, HIF1AN, IFRD2, TMEM161A, DHX35, PIH1D1, RHOU, CTSL, CANT1, COG5, PREX2, MAOA, FARSB, PTPN21, PLEK2, TTC33, HLA-DQB2, FAM107B, CALU, PHF8, RAB4A, USP33, PSPH, SDF2L1, HSD17B4, SPOUT1, THYN1, FBXO38, ATP11B, RPSA2, CHD1L, SLC20A1, ADPGK, G3BP1, DNM1L, AMMECR1, ZRANB2, CSGALNACT2, DIPK2A, ARK2N, PDS5B, HNRNPAB, CROT, PHF6, ALDH1B1, EDC3, H4C4, CREB3L2, UBE2E2, PTCH1, CRNKL1, KIF20A, SNX25, EDEM3, CLPTM1L, MEMO1, ZNF667, AP1G1, LRRFIP2, GOLPH3, FUCA2, RAD54B, CD47, GRHL1, NTAQ1, PEX3, MRPL33, PCMTD2, DGKA, KLHL20, GBP3, HMGCR, TIMM21, CMAS, ATP8B2, MMP10, TNFAIP3, FXYD3, MOSPD1, TBC1D15, F3, GLYATL2, CDC45, ABCC4, PPTC7, POT1, ARF1, SNU13, GMPPA, TPD52, RAB3B, KIAA0232, VPS26B, ACSL3, DDX18, SETD3, DERL2, CTSO, CRELD2, E2F1, TRIP13, NEBL, RALBP1, KMT5A, RNF181, RIOK1, SLF1, FBXO28, RIC8B, SLC39A3, TMEM68, PICALM, KCNQ5, HOPX, KCMF1, TOR1AIP1, SLC1A5, THOC5, ARFGAP3, CNDP2, AGR2, TRAF5, YWHAQ, RASSF1, CHRNA5, TTLL12, DNM2, SERTAD3, KDELR2, CAMKK2, SPCS2, SH3GLB1, RTN4IP1, NCAPG, ELOVL7, TBC1D32, YTHDF3, ACACA, SLC23A2, GADD45G, PIAS1, NID1, ABCC1, HOOK3, MFN1, EPS15L1, TIMM44, GALK2, SEH1L, TMTC2, ERMARD, ENDOG, MPHOSPH10, FZD5, RAB14, INIP, CDYL2, RHOB, NHERF1, PPAT, ATP1A1, MRPL42, IL10RB, ELOVL5, SLC25A30, ZNRF2, PABIR1, PIGH, ARF4, ZDHHC9, PFKFB2, ELMOD2, OTUD1, INTS10, PPM1K, CLIP2, DERL3, LRRCC1, MRPS28, AHNAK, ATE1, PPP4R3A, RAB5IF, CNTRL, LGI2, TAX1BP3, IGF1R, EZR, IFT57, FPGS, PNPO, HGD, NDFIP2, MAP7D1, COQ10B, MAFB, CUL5, OSGIN2, SLAIN2, THBS1, CDC23, ATR, C5orf34, SEC24B, DNAH7, SEC22C, TRIM52, RARS2, TMEM209, STOML1, TSLIG3B, SDHAF3, CTH, ELK4, XPR1, MIX23, HMGB3, ACOX1, PDK3, CRYM, IDI1, KCTD6, ERGIC2, SLC47A1, KCTD9, FNBP1L, IFNAR1, CANX, MCM3, ATP6V0D1, RGS2, RFT1, ASNS, DOCK8, CYRIA, MTNAP1, GTPBP3, GPD2, ELMO2, SNAI2, SPECC1L, CREM, CASP6, JPH1, CCDC90B, CYBC1, FIRRM, DYNLL2, ARL5B, BABAM2, TREX1, EEF2K, ATP6V0E1, ZNF589, FBXW2, LDLRAD3, DDX55, MARVELD2, NIF3L1, DNAJC3, DPM3, KLHL8, CXCR4, MRPS35, ZBTB24, MTMR2, HK1, PDSS1, TNS3, OTUD7B, PINX1, CHMP4A, ZWINT, METTL21A, SARM1, SPTB, MAPK6, GEMIN6, HES6, RCBTB1, FASTKD2, DIDO1, ROR1, SHMT2, RNF14, XPNPEP1, APPBP2, RHBDD1, NNMT, MAK, SLC35B4, SLC22A5, CDCP1, OSBPL2, FAM3C, SREBF2, HSD17B7, TMC6, CNN2, DHODH, CLDN8, PRKAR2A, SLC71A2, NANS, ZNF592, ATP6V1D, ADARB1, LPAR3, DUSP4, SEC61A1, APIP, ZNF706, ELF1, GLRX3, DEGS1, RALY, EIF2S1, RFC3, NXN, NUP58, MAGT1, E2F5, UBE2G1, CCNQ, MRPS23, UCHL5, ALG6, PEX10, AKIRIN1, DCAKD, CCDC15, XKR6, SCOC, UTP15, MID1IP1, TMEM50B, SKA1, OFD1, WASHC3, RBM25, TUT7, SOD2, FHL2, ABCA12, CSNK1A1, ASCC3, KIFAP3, POLR1B, TAF1A, SPOCK1, TMX4, OTULINL, MPZL1, SMAP1, PLEKHB2, ZZEF1, USP28, WDR41, LRRC8B, G3BP2, RXYLT1, PLPP6, ZNF432, KYAT3, LANCL2, PHB1, S100A11, PDK4, FAM111B, YTHDC2, HM13, OTUD6B, CERT1, PYM1, SLC2A9, RAB1A, CSTF2T, ZNF527, DNMT1, H2AC21, IQGAP3, SLC26A3, TSEN15, MTMR6, ALDH3A2, ZNF778, IQCB1, TBC1D8, CA13, OST4, FBXO8, SLC39A10, DRG2, ERRFI1, SOX9, GINS3, H3C12, MAPRE1, LMNB1, EPN2, ADM2, ANKRD37, CCL8, MAP2K4, MMAA, SLFN11, B3GALNT2, TOM1L2, CPEB3, TBC1D4, ZNF551, SSX2IP, HERC5, ZBTB16, KRT19, CDC42BPA, AP3S2, CTDSPL2, TMEM14A, CSK, THAP5, SMPD2, MCM4, SLC7A5, SCML1, CRADD, GNAI3, MBNL1, PTPRM, PRDX6, ESYT2, NUDT9, ATP5PD, KRT8, C10orf143, MCUB, HAUS6, MRPL4, NUDT16L1, DAGLB, STAG1, SLC35D4, UBE2N, ZBTB10, UBE2H, CFLAR, VAPA, TSPYL4, PMVK, TMEM41B, ZFP36L2, UTP4, SLC39A7, ZNF280C, ARFIP2, ZNF501, GCNT2, ZFP69B, TMEM243, TAF4B, TMEM87B, GINS2, LRP12, SEL1L, SQLE, ST8SIA6, RPL5, CCDC141, SLC3A2, VCL, PUS7, RFESD, TMPRSS2, THUMPD1, BBX, SNTB2, NAT1, NSMAF, ABCD3, FHDC1, RARB, PDIA5, SRPRB, PCGF6, ITGAV, CSRP2, MBD2, PNPT1, FRYL, GAB2, SCFD2, SNAPC2, SLC68A1, SND1, RNGTT, MRPS26, COG3, EDEM1, PRMT2, ZNF257, MECR, H4C8, RPA3, LIN7B, PHACTR4, PYCR2, BBS4, MKRN2, YDJC, GBP1, KBTBD8, PTK2B, YOD1, ZNF829, GOLGA2, MICAL1, FMO5, NR2C1, PPIA, THRAP3, FAR1, CDK6, RMC1, FTSJ3, HERPUD1, EXOSC3, CRLS1, EXOSC2, LMAN1, UQCC2, RASA2, VDR, NOP16, ARRDC1, SH3BP4, CCDC77, PYGB, ZNF268, NRDC, FUNDC1, KLK3, DNAJC10, RBPMS, PAIP2B, GBF1, AZGP1, NAMPT, H2BC15, GADD45B, CDIN1, ZNF652, AGPAT5, ATP7B, GOLGA4, GNA12, NELFCD, ARFIP1, MCM2, RC3H2, PPIF, ZNF678, GPI, CRY1, DIAPH1, TIPARP, MFF, PLA1A, HERC4, USP5, DNAJB9, KRT5, CCDC138, HIVEP1, GDI2, TBC1D16, SEC24A, NEDD4L, DIMT1, CRISPLD1, MCUR1, PDE12, NIBAN1, CDC25A, ELL2, SLC25A20, ABHD3, FUT4, DNAJC1, EIF3I, PKNOX1, CYP2U1, MELK, PIGK, TEX2, NOL8, MMAB, ERI1, PTP4A1, MBOAT2, RER1, SFR1, IFT56, RHOF, LRIG1, OLA1, ANXA5, PALS1, IDH1, AKAP1, TWSG1, KCTD3, SMS, SSR3, USP18, ARHGAP1, SLC5A3, DGKG, LRRC59, ABCF3, EPS15, POLR3E, STEAP3, FDFT1, CHAF1B, TSC2, RSU1, MLH1, SLC30A7, NNT, ETF1, IMPDH1, EYA3, PACS1, TXNDC16, ASRGL1, NFIC, STRN3, CHAC2, AMACR, PPFIA3, BPNT2, HPGD, RGMB, TMED5, RPN1, TNPO1, KIAA0586, PUS7L, RAB27A, MALT1, TENT5C, MRPS25, MTMR1, CAPZB, CHEK1, WDR76, PRDM4, PTPRZ1, NUP98, MYBPC1, MPHOSPH9, MGAT2, ENDOD1, SLC25A37, LIMCH1, MIGA1, PGGT1B, PMEPA1, TRIM33, RPP40, EBP, AR, DBI, MTM1, TBC1D1, SLC1A3, ISOC2, CETN3, ZMIZ1, NDC1, PPM1A, ATP6V0A2, ALG14, PAQR5, HNRNPD, LRRC8A, ATP5MC1, ORC1, MAP3K7, YAE1, TASP1, LAMP3, CLEC16A, PITPNA, ZBTB1, FYRD1, ARL1, UTP23, ANKFY1, PCYOX1L, FADS1, TERF2IP, ALG10, C1orf21, TTC12, SLC25A33, RPL29, FEN1, CDCA8, ZC3H14, NOLC1, COPS3, ELOC, ELAPOR2, ACOT2, UGT8, COPS8, SLC2A1, CD74, SH3RF2, ASAP1, TMEM39A, CREB1, LYPLAL1, ATAD2, RRP15, PIGM, ST6GALNAC1, GOLM1, ARHGAP5, SCAP, HK2, LPIN1, MRFAP1, WDFY4, PLPP1, RNF135, RCC1, KPNA1, SERP1, BORA, ARIH1, MYDGF, MAGOHB, EFNA5, DNAL1, ILF3, SPATA13, WSB2, MCPH1, PDIA4, DGKZ, ACIN1, NDRG1, PHF19, JPT1, SLC17A5, CHKA, MSH6, SPRED1, DHRS2, PPP1CB, ZFYVE26, EXTL2
Column: pone.0233899.s011.xlsx-Endo_vs_Stroma-Unnamed_2

Paper: PMC7316257 (part 2 of 2)
